Paper: PMC5085221
Source: Rummagene, which extracts columns of genes from supplementary tables. Genes are given as human symbols even where the study used another organism, and not in the table's order.

Column: oncotarget-07-35199.nxml--Gene
Caption: between rs17716310 and expression of 23 genes in flanking 1Mb region. Shown in Table **4**  Expression correlation between rs17716310 and flanking 1 Mb genesSMAD5SAR1BUBE2BDDX46C5orf24CAMLGLECT2PCBD2CATSPER3TXNDC15TGFBIPPP2CASEC24APHF15H2AFYCXCL14C5orf20PITX1CDKL3CDKN2AIPNLTCF7TIFABSKP1
Genes (23): C5orf24, CAMLG, CATSPER3, CDKL3, CXCL14, DCANP1, DDX46, JADE2, LECT2, MACROH2A1, PCBD2, PITX1, PPP2CA, SAR1B, SEC24A, SKP1, SMAD5, TCF7, TGFBI, TIFAB, TXNDC15, UBE2B, XTBD1
